Paper: PMC9048645
Source: Rummagene, which extracts columns of genes from supplementary tables. Genes are given as human symbols even where the study used another organism, and not in the table's order.

Column: peerj-10-13135-s006.xls-overlaps-Gene
Caption: miRNA-target gene pairsmiRNA-target gene pairs predicted by miRwalk 2.0 et al  Click here for additional data file
Genes (20): NAA15 ANGPT1 ABCA1 U2SURP AMER1 RAB39B GOLGA4 STXBP5L ROBO2 DOK6 WDR3 ATXN7 PNN COL5A2 DDX55 HOXA5 ZNHIT6 TMF1 BRCA2 BAG4

Column: peerj-10-13135-s006.xls-total-Gene
Caption: miRNA-target gene pairsmiRNA-target gene pairs predicted by miRwalk 2.0 et al  Click here for additional data file
Genes (1512): ZNF470 PLP2 FRMPD4 SENP5 ZNF705D PPARGC1B FOXC1 VIRMA ATP6V0A2 PARP11 MYF6 CERS3 FBN2 TMEM178A SCCPDH GINS4 CUL3 RFT1 ATP8B1 TSHZ1 ZNF440 CCND2 CDHR3 ATRNL1 SLC7A11 TIMP3 NPTX1 G2E3 CAVIN4 ZNF385B TMEM201 SLC25A34 KCTD15 ATG5 C1orf21 ACHE SCN7A XXYLT1 NAA25 RNF144A IGFBP7 RRP15 SPOPL NUFIP2 SLC39A9 FBXL7 C3orf70 FUT1 TSSK1B PTPN2 IFT57 ELK4 CDH6 SLCO2A1 CACUL1 VGLL3 CTSC RAD18 SPMIP4 SLC38A2 ONECUT2 MDM4 LRATD2 MAP7 HOOK1 NAA15 GABRG1 SRSF12 KCNE3 PPP3R1 RAB11FIP4 LIN28B OXTR ACAA2 EEA1 DOCK1 ADCY2 GEMIN5 LAMC1 SLC41A1 ZDHHC15 SFMBT2 RAB33B COL1A1 PIWIL4 CREBRF PLD2 SIAH3 ADO ZYG11B OTX1 DVL3 UBXN4 EFNB3 TBXT CD2AP PAX9 VCPIP1 OTUD7B SEH1L CCNP TUBB1 NCMAP ENKUR CBX1 TMEM119 AKR1D1 ACADSB VMA21 PAQR4 PPP1CC PGR STK10 SH3RF1 TCEANC2 RPRM CA5B CDCA5 GLCCI1 PLEKHF2 EID1 BICRAL SLC2A2 SIDT1 XK GPM6B TAFA2 SEPTIN6 BHLHE40 TMEM267 CHSY1 MDGA1 XIAP VTI1A CREG2 TVP23B CREB3L3 F2R RFK ITPRIPL2 LONRF2 GNG12 ANTXR1 GREB1 SEMA3E INHBE CD300LG SLC30A7 OR51E2 SDC4 ABCA1 ADAMTS6 XKR4 IFT54 VAMP4 PCMTD1 PRKCI REEP3 LONRF1 BMPR2 SCARA5 PABIR1 RRN3 ATP6V1C1 STK40 MBTPS1 SLCO1A2 GALC INSM2 CELSR3 LAMC2 ASXL1 CYLC2 TAOK1 DSC3 WASF3 SEC24A FBXO8 IPO8 TNFSF4 KRT5 CMTM4 TNFRSF21 SCAF8 RAB39B ERAP1 USP45 LRRC58 DARS1 CELF6 CHAMP1 PPP1R3C HOXB9 TCF21 ZIC4 PPM1F CCDC149 B3GLCT ZNF260 MAP10 GATAD2B KLF13 DLG5 EAF1 USP31 ANGPT2 KBTBD11 HECTD2 PYURF LGR4 WDCP ERN2 STRBP ITSN1 DDX20 NRP1 TRNP1 DTL MRPS35 ZNF28 EFR3A PCDHB11 BLTP3A SCD MICALL1 NR1D2 DCP2 TMED7 NRSN1 MTMR9 JAZF1 RAB3B SLC27A4 SERPINB5 BMP2 LUC7L3 MEOX2 WDR26 NEK7 C6orf120 CTDSPL2 ZNF765 ABCB10 SERAC1 WNT5A ACSS1 IGF2BP1 CELF4 RNF169 ZNF551 ATXN7 MAPK8IP1 CUL5 UPF1 KIF3B ARID5B VANGL1 RIMS3 RALA EIF4EBP2 TMPRSS13 XPO1 SPCS3 VPS26B KCNE1 ULK2 SRL CEP126 GARRE1 NUAK1 TMSB4X FRMD4B TTPA LRP4 CCND1 MED22 CTNND2 OAS3 PRKAB1 PKD2 HBS1L WIPF3 RFX3 ZFP3 FADS1 GATA5 OAZ2 ZFP28 ATP13A3 URB2 ETNK1 WSB2 CRY2 SAPCD2 ABCF2 TSPAN9 GALNT15 BCL2L2 CCNJL RCOR1 MSH3 LIN28A RTL3 HSDL2 HS2ST1 RWDD4 LDLRAD2 TMTC3 PPIA PRP4K PPHLN1 JPH2 CISD1 WDR72 PELI2 KCTD12 TAB3 SIAH2 REEP5 CYP1B1 COG3 CCDC93 COL4A4 RTL5 NLN ZNF536 IMPACT FAM151B MACIR CHUK CIRBP CCNG2 H1-0 FOXK2 N4BP2 RIDA KMO IGFBP4 BRCA2 NCBP1 WDR36 BCAT1 IL20RA RAPH1 CENPB HTR1D XYLB IRS2 PIK3CG BHLHE41 IGDCC3 PCNP CDS2 TBC1D5 HEMK1 DUSP5 LAMTOR3 EPM2AIP1 UBR5 PRLR PTPN4 FMO2 DNAJC27 MYO6 YWHAE TTC9 PNN HDAC4 ST13 PIGK ISCA1 SOX8 GRHL2 MEF2C NFATC2IP ZCCHC24 ZFP36L1 PBOV1 AKIRIN1 TSPAN13 ALDH1A3 SFRP1 PTGER4 POU3F2 SLC33A1 EPHA7 GABRP PDZRN3 MAF RNF26 SDC2 EPHA3 FOXJ2 FAM216B MTPN ZNF81 IREB2 MFHAS1 OPA3 PSMD5 ETV1 SOWAHA CMPK2 TRIM36 RCAN2 PHYHIPL KIF11 ERMP1 CTDNEP1 CBX2 AMER1 TBX19 SGPP1 SPAG17 USP9Y CCSER2 TMOD3 IPMK TMEM127 MIB1 UBE2R2 PHF8 KCNA1 CXCL6 ASB1 KL ELL2 SKIDA1 GABRA6 CFAP263 ARHGAP1 COL10A1 SPTY2D1 ADPGK SPARC MTFR1 PEG3 NEBL RILPL1 CTCF FZD5 EPHB1 MYO5A SERINC1 CACNA2D4 NETO2 COL5A2 NOL4 ZNF664 C1orf226 SLC25A44 LYRM7 PACSIN1 CD69 KPNA4 TCEAL7 SEMA5A DNA2 ADAMTS5 SMYD4 DUSP19 PITPNA FCHO2 PRRC1 KIF14 CRB2 CLIC4 RAB14 TYRP1 QTRT2 CELF2 LRRC40 FAM91A1 NUAK2 CYP51A1 AGPS ZMYND11 CHD5 RAP2A CALCRL LHFPL6 CPSF7 ALDH7A1 SHROOM4 WFDC1 HSBP1 CYB5D1 SERPINB9 GJB4 KLF3 PPIC DHX40 MAP3K2 MRFAP1 DHX57 YIPF6 DDA1 CLEC16A HAUS2 SCN9A ZNF521 ARSB DNAJB9 GPR55 PLXNA2 QNG1 PURB UCHL1 NECAB1 HOXD13 OTUD3 TRMT13 DR1 NGB NEXMIF RIMBP2 NEGR1 PDCL ATP5IF1 TYRO3 ZIC1 SLC15A2 LCOR ZFHX4 TFCP2L1 NUP133 CPLX4 CXADR RBAK UBQLNL ZNF572 DYNLT3 NIPA1 MED4 ME1 ATF1 GUCY1A1 MNT CDS1 FANCF ANKRD10 UFL1 SLC1A3 PHOX2B FAHD1 SLC35A3 ZC3H4 U2SURP GNAI1 TNFRSF11B USP25 LIN54 KCNJ10 DIRAS2 MYBL1 WDR76 HLF RAB22A IL17RA PARM1 RBSN SPTSSA MGARP RALGAPB STX7 NEK9 PRPF38B CTNNA1 KHNYN CHST7 CCDC184 RAB2A SYT9 RSPO2 PSD2 SRPX SNX24 DPPA4 ZMAT4 EMCN ZNF609 BEND4 CDC42EP3 EMB TOMM20 NXPH1 SHOC2 STAC2 UBE2K MFN1 ZNF605 ELAVL1 SRSF4 RAD21 GRIA4 HUNK C2CD4A SPCS2 SUSD5 PRDM4 ANKH STX3 KPNA6 GUCD1 RASSF3 ARHGEF12 LPCAT1 THSD4 ZNF770 CPD MAP3K5 KIAA0319L CHRNB2 BCLAF3 CYTH3 TMEM192 FAM199X NT5DC1 MTMR6 RNF2 WDR11 TEAD1 PVR CDH1 CDK19 SLC5A3 SLC35E1 STK38L CEMIP2 CSRNP2 SKP1 MAPK1 TMEM33 RND2 APPBP2 ZFP91 ADPRHL1 PXDN FZD3 OSBPL11 ADNP2 FAM8A1 TMEM182 ATF3 RIOK3 ZBTB11 PAQR8 DLST NECTIN1 WWC2 LYRM2 BAZ2A TLL2 EXOSC2 RAD23B SKAP2 DDI1 TMEM50B SMU1 SLC7A1 SLC35B4 ZNF641 RNF11 PEG10 TDRD6 F2RL1 OSBP TEK LITAF TDG MTARC1 TMEM161B ZBTB4 PIK3AP1 DDX55 ARCN1 CHST11 EDAR LRRC59 IGF2R SLC2A4 SLC35F1 GLP1R UHMK1 ETS1 SOD1 CLEC6A EXOC5 FUT4 PGC DPY19L3 RANBP9 PDS5B BTBD7 USP53 CYRIA KCTD18 STX6 MBD2 NKIRAS1 PAPPA CCDC117 ZIC3 ALPK3 HOXC13 PLEKHA3 PRELID3B PLXNA4 HAUS3 LRIT1 TAB2 SYNGR1 SV2B PDXK COMMD8 ANKRD50 VWA8 RDH11 SAMD5 PCDH11Y MAP3K13 KIF3A KLF8 FBXO41 SPSB4 RPP30 FRZB DCAF7 PCGF5 ABHD15 TRPS1 RB1 TRPC5 RAB8B DNASE2 POU4F1 CPNE3 UBFD1 ZNF318 NIPSNAP1 MTR CYP26B1 TMEM40 TBL1X SOX12 MKNK1 PRM1 CD109 RLIG1 TMEM170B RTL6 JAG1 SGTB EYA3 LTBP2 ANKRD49 C5orf22 CNST KCND2 USP54 HTT ATP1B1 KDSR SMAD4 TGFBR1 PYGB FRAT2 PCSK2 CCN2 XPR1 TSLIG3A NOTCH1 GIPR SLC1A2 SYNJ2 SUDS3 CYBB MTAP CHM JMY HPGD FAT2 DTX4 TTC21B RTF1 GALNT2 ZNF106 PLAG1 PTGER3 HMGA2 HIVEP3 DNAJC5 LCP1 STAT5A PRICKLE2 USP42 CCDC141 PDSS2 ITGAL EIF3J TFAM SCML2 FZD4 SPRED1 PEX11A STAT1 ARL6IP6 IDS FNDC3B TMPPE PKNOX1 TMEM120B DOK4 MKRN1 SPTLC2 STRIP2 STX1B HIPK2 KIAA1549L PTPRZ1 FNBP1L ZFP41 DNM3 BACH2 FAM168B PARD6B PRPH2 FZD6 SLC5A12 GJB7 SYNPR UBE2B ZXDA ROBO2 TRMT1L TMEM106B PNRC1 BMI1 AGO4 DENND5B IDE ANO1 MED21 ZFR ERI1 LIMD2 RCBTB2 TRIB1 FSTL5 WDR82 ZNF45 CNTNAP2 NUP210 CITED2 IL10RA GLRB BRWD1 ANKIB1 RETREG2 PKNOX2 TM9SF3 WASL GOLGA3 ATP1B2 LY75 KLF5 DSEL CSTF2T IFT70A ODF2 COA5 DESI2 SMOC2 DOK6 PDE12 SUFU PARP4 USP12 PHF6 RUNDC3B TCAIM IRF6 LMAN1 SLC25A53 PIK3CD SHANK2 ANOS1 SUPT7L PARS2 GOT2 NIFK AHR USH2A PJA2 KHDRBS2 SMAD6 GGA2 AGPAT4 TXNL4B IGF2BP3 TRAM2 CDC50B SYT11 MED13 ZNF70 CCDC59 USO1 DHX35 CHRM1 CXCL12 MBTPS2 GTF2E2 TMEM109 MEDAG AHCYL2 FAM120C RBBP9 ALG11 WDR33 ITPRIP ICMT BCO1 TMEM64 NDFIP2 KCNE4 SPTBN1 ZNF236 SUSD6 FLT4 RBL2 CSGALNACT2 STXBP5L MSI1 JARID2 ST7 EBF2 ZNF445 TRIM9 STUM YWHAG CNOT6L DYNC1LI2 HOXA5 SLC38A12 LUZP2 TMIE RAG1 GALNT7 FREM2 QSER1 PLD1 EIF2S2 TPM3 LATS1 ZNF345 CKAP4 MN1 MSX2 MAP1B IBA57 SLC7A5 PRSS12 MPZ N4BP3 MINAR1 RAB6B ZNF648 PPP2R1B MOB3B SETDB2 HSDL1 SDK1 CDK9 ZFHX3 DLAT C4orf46 LRP6 ZNHIT6 PIP4K2B TMEM26 NAB1 SOX2 CTNNA2 SLC26A2 GJB2 SGCD ARL4C UBXN2B GPR158 ASTN1 NOTCH2 PI15 KATNBL1 CLDN8 ABCA13 EIF5A2 MAP4K3 ATF6 SERP1 HOXB5 TCTA ATRN WASF2 LRRC19 TIGIT NXF1 LRAT ESS2 SELENOT CLDN1 SNX30 SEC63 OLFM3 GABRA4 FBXO28 EPM2A SOWAHC PDGFRA CNEP1R1 HOXB13 VEGFD CDH19 TMOD1 SIRT1 MTDH CPEB4 MGAT4A LHPP ADRB3 DRAM1 KIF1C SLITRK2 CLASP1 NUP43 SLC16A12 KLHDC8B DCAF4L2 TRPC6 SMIM15 SOST ELOVL4 KAT6B FSTL4 SLC43A2 CHRNA4 GATM CPT1A S1PR3 MMAA BTF3L4 GPT2 TPBG SEL1L TTC14 BPNT2 LOXL4 RAB11A PGM2L1 DENND6A ABRAXAS2 NIPSNAP3B ENPP4 JMJD6 FRYL KIAA1210 DLX3 TLDC2 ETNK2 MEGF9 EMC8 KMT5A PKHD1 ITIH6 MYCN CXCR2 FAM241A PRKAR2B SLC9A2 DNAJC12 ASXL2 PFAS TMOD2 VAPB CDC50A HNF4G CAPZA1 LRATD1 STC2 ADGRL4 STK32B UBE2NL FMR1 WWP1 SEC62 FAM117B PRKAB2 ZKSCAN7 LGI2 SLCO4A1 GATA1 BRPF3 NFAM1 UBASH3B SON ASB13 CCN1 NPAP1 LDLR ZNF365 FBXO22 TPP1 RNMT TYW5 MYOZ2 STK17A KIDINS220 RAB31 MEGF11 TC2N LRRC2 ATP1A2 PFKFB2 SPOCK1 DDX46 DCLRE1B FOXO1 TTC39B MIER3 UBL3 EVI5 PLEKHH2 DHX15 HTRA1 SLC16A9 BSN MARCKS OPHN1 MFSD1 POGLUT1 METTL15 ARHGEF37 MEF2D CREG1 DNAL4 ASAP2 MAN1A1 DHCR24 KLHL42 EZR ZNF589 EFHD2 LTN1 MYO1E PDLIM2 ZNF461 PRG4 PAQR3 WDR3 GSTM3 TOX4 LASP1 LIN7C PTCD3 SGMS1 DBR1 MXD1 ZNF611 HABP2 CCDC126 FGF9 FBXO40 RP2 DBX2 C11orf87 DLX2 SKA3 FAM124B CHL1 STAM2 TXLNA CDIN1 IGFBP5 PAIP2B BORA TIE1 RNF141 GPBP1 AMOTL2 ZFAND3 STK35 ELL AKAP11 CASC3 ZCCHC14 ATP2A2 CWC25 GOLGA4 GAD1 CCDC47 TMCC2 PPP2R2A ABCD4 SLC12A5 LGALSL PLA2G2D HYCC1 MTTP PRIMA1 SLFN13 AFF2 VANGL2 SNAP29 OTUB2 LVRN DCAF8L1 RGS17 TBX18 RABL3 NDP CTR9 PKN2 ZNF148 PNPT1 FHIP2A PEX12 ZCCHC3 KDM7A ATCAY CEP44 KLHL12 IRAK3 ZNF91 ELFN2 RBM7 CHMP4C ING3 KCNH8 ZNF662 ELP1 ARFGEF3 WDFY1 CCKAR GYS1 SESTD1 PRDM15 CHD6 MAN2B2 BLOC1S4 CEBPA SNTB2 TNKS2 SH3PXD2B EHD4 DGKE DAAM2 MTURN RHBDL3 ZNF74 TANGO6 RAVER2 TSPYL4 HDAC11 NCS1 BORCS5 VSX2 STC1 SOCS6 ARHGEF39 UBIAD1 NUCKS1 FAM219B PRKAA2 XPO4 FGL2 LDAH CD164 EPYC PEX5L TREML2 SP1 UNC5B NSG2 FBXO10 RSBN1 AQP2 CALB1 MLXIP ST8SIA2 SUV39H1 PDK4 CYBRD1 KCTD5 ZNF772 NDST3 TMEM132E ATXN1 DHFR ITFG2 ST8SIA3 ST8SIA4 NRIP3 PLN SPTLC3 NOL9 WAPL PPIL4 PIGM GALNT13 SLC46A1 DDX10 ZC3H6 SH3BGRL2 UBA6 CCDC85A NAGA PHLDA3 ABHD13 CDC73 BCL2 ACBD3 WWC3 SLC22A13 RPRD1B TSN SH2D4A CACNG4 KLHL31 FOXE1 KPNA3 PPP1R3D HECA USF3 PDHX SFRP4 LBH HDGFL3 ATG2B TMEM87B GPR180 INHBB SPRTN MAP3K20 NXT2 SOX11 IPO9 S1PR1 AHCTF1 BCCIP EBF1 THUMPD1 KLHL6 PLCXD3 CCDC6 NALF2 SOX9 ITPKB DDX53 METAP2 DYNLT1 THAP9 CLTC RC3H1 OTULIN APOA5 SMAP2 DIPK2A TMEM123 TXLNG GCFC2 SLC6A15 ROBO4 SUPT16H TMED10 RASGRF2 AMIGO2 ZDHHC17 RMND5A ZNF24 KLHL14 NRAS ZNF280B MED19 LRRC8B TET1 ZDHHC5 ATG12 YPEL2 HSPA13 EXPH5 PUM2 SRSF2 SLC2A3 KDELR3 WWTR1 NPAT KLF9 COXFA4 TSPAN2 CCNI2 BEND7 SOCS1 SET DTD2 ZNF516 RMDN1 PARD6G SLC49A4 HSF5 SLC17A8 RTKN2 YPEL1 ZNF518B RPGRIP1L CASQ1 DPY19L4 DKK2 SRSF6 PTGS2 OLFM4 PTPN22 FOXK1 PIKFYVE SLC12A2 RBMX ASH1L HBEGF WEE1 BMP3 PCNX1 HPCAL4 SELENOI LRCH2 ZNF317 ITPR2 XPNPEP3 SLC6A6 MMP8 RDX SLCO4C1 XIRP2 TFRC JCAD CNKSR2 CRISPLD1 AUTS2 MACO1 ALCAM ANTXR2 SASS6 INPP5B ZNF614 ZNF674 ARHGAP19 GRIK3 SSR1 SEMA3C CXCL5 ENPP1 ECT2L CDADC1 NAP1L5 LRP12 TMF1 ATP9A DENND2D EMX2 SH2D1A GDF6 ATP10B KDM3B DIRAS1 SETD7 DPYSL5 TMPRSS11D CDK5R1 TAF5 PGPEP1 ERP44 STYK1 PELI1 RAP2B NUS1 R3HDM1 BAG4 TMEM213 PPP6R1 OTC CAPRIN1 MRO UBP1 GOLGA1 PLEK PRTG ADCY1 ANKRD40 SOD2 STIMATE PPM1B THAP2 HCN4 MAP3K1 FOXR2 MLEC ANGPT1 RNF125 MAPRE1 ACTR1B ZBTB39 INO80 PAK2 PDYN C15orf40

Column: peerj-10-13135-s007.xls-ceRNA-Gene; peerj-10-13135-s007.xls-pairs-node2
Caption: ceRNA network and main circANRIL-miRNA-mRNA pairsceRNA network constructed by cytoscape  Click here for additional data file
Genes (13): COL5A2 DOK6 RAB39B U2SURP TMF1 GOLGA4 PNN ROBO2 ABCA1 BRCA2 ZNHIT6 WDR3 NAA15

Column: peerj-10-13135-s002.xlsx-adj_p_val_0_05_lfc_1-Unnamed_0; peerj-10-13135-s002.xlsx-diff_exp-Unnamed_0
Caption: plot and a heat map of the DEGs are shown in Figs. 4C, 4D (**Fig. S4**)  Number of differentially expressed genes among different groups  Click here for additional data file
Genes (1327): CAMK1D LARGE2 RUBCNL XKRX ITM2C MAPK4 LOXL4 MYOZ3 DCLK1 INPP5D STAC ZNF404 EXOG HS3ST1 EFCAB8 SUSD4 TOP2B AGRN U2SURP CADM4 CBR3 PAX2 PPARGC1B CBFA2T3 KLF8 ZNF703 B3GALT5 PARM1 CFAP90 GFRA3 LRRTM1 CYP4X1 ITGA8 OR2W3 QPCT KRT19 GRIA4 NEK10 ALDH1A3 PLA2G4B APOE CTNND2 NPNT IMPDH2 MEST ADRA2A BEAN1 WNT6 NUDT11 DUSP2 CDH3 CEP97 MYD88 KLHL18 RAB26 UTP15 LRRN1 CSRP1 CLDN20 ADCY5 ERICH5 CXCL1 NCF2 MOB3C ZNF721 RFTN1 SCN1B HEATR4 TEX19 SOWAHB HLA-DRB5 ACE2 CTSF IL32 EXO5 FUT1 ISG15 KCTD6 ASB9 ZNF280C PNMA2 CLEC2L HOXA6 FBLN2 IGF2 DOCK10 TMEM221 DCHS1 GJB2 OAS3 APOLD1 MINAR1 IGSF5 SLC2A10 RASL10B NPAS1 ADGRF5 ALDH1L2 DCHS2 PLEKHG4B PLEKHG1 SLC25A43 CIMAP1C TENM1 NPIPB6 NPTXR CACNA1D TMEM176B FST FRZB PLP2 SPARC BHLHE22 TSPAN11 TMEM200B SERBP1 AARSD1 TBXT KIAA0319 DDX21 THBS1 ZNF563 CDK5R2 CALHM2 ERVMER34-1 UTS2R AIFM2 NRG3 SNAP91 RRP9 ACBD4 SLC39A4 FBXL16 JAKMIP1 GRAMD1C TPD52L1 LTV1 ANKRD1 ALOX12B THAP8 NTN4 SLC6A4 MBNL3 ZFP82 PCSK1 SP6 PIEZO2 PLD3 ANGPTL2 LRIT3 PODN GPR37 SPICE1 PDGFD PCDHB2 MEIS3 CYP3A5 PAPPA CARD11 ABCB6 CCBE1 DCAF5 PHLDA3 ELMO1 IL20RA SAXO5 CACNG4 DYNC2H1 KRABD2 SPINT1 LYPD6 SLC5A4 POLR1F HMX3 GABRB3 UNCX SLC24A4 ADAT2 GAS7 SHROOM2 KLHL14 SFRP2 APOC1 ZNF793 THSD4 ZNF808 PAQR7 IPO4 UBE2L6 SLFN12 TMA16 ADAMTS8 PTPN5 IRS1 WFDC2 FBLIM1 BASP1 TMBIM1 TIPE3 NPBWR1 PPP2R2C WNT4 CD247 HAS2 KCNH2 ENTPD2 EPRS1 CYP4F22 CNN1 CYP2S1 BAALC FCMR LPAR5 LRATD2 CIP2A TRIM71 TRERF1 PCDHGB5 OSR1 IFI27L2 OTUD4 PUS7 ZIK1 LGI3 BHLHA15 SNAI2 OTX2 TGFB1 ACTBL2 GJB6 CDH2 ATRIP TUBB2B FRMPD4 GPM6A CCDC69 EFNA2 SLC43A1 PCDHGA9 LIMCH1 CYB561 MX1 KDR KLHDC8A SDR42E1 CACNA1G USP51 CCL2 ABI3BP PCDH10 MAGEE1 LZTS1 RUNX3 GDF6 ABCE1 GATA5 FHOD3 SIRPA POLN AQP10 HAND2 TSPOAP1 MKRN3 PCDHGB1 NOTCH4 OTUD6B SELE ADAM8 PGM5 CLSTN2 YOD1 CBS SYT5 KCNJ2 MTBP PLAGL1 SERPINE1 FIBIN REPS2 GPR173 WDR3 PRAME TFB2M TMTC1 IGLON5 NXPH2 ACOT11 LUM PALM SCUBE2 CELF4 TLE2 POLR3G APEX2 PCDH1 NKX2-3 DGKK PLAC9 LHX8 H2BC21 PAX7 GRIN2C ZBTB11 CKMT1A PKP3 NAA15 DCAF16 SETBP1 TRANK1 PRSS23 PLTP FAM163A MFSD6 CCDC149 KCNN1 HRH1 ALDH1A1 MCTP2 MAOA GDNF SCN4B GOLGA4 RAB33A VAMP8 OXSM CNTN4 CYP2E1 ALKBH8 OVOL2 HOXD13 CDC42EP5 OCIAD2 PLEKHA2 TAF1D ZNF22 MMP2 OSMR NOP58 SLC1A2 RMP64 UBA5 ZNF385A NAP1L2 MYCN SLC40A1 P4HTM STEAP1B RNPC3 DDR2 ACOT4 SP5 FKBP9 LCK HAAO DDX55 PTGES PNMA8B SFRP5 ACE ADORA1 ZSCAN18 RAB3A LNX1 CXCL10 VAT1L SDSL ADAMTS20 THNSL2 ACAD11 HELT GRHL3 ERBB3 SLITRK3 POM121L2 CLCN4 GTPBP8 BARX2 SEMA5A PID1 ISLR2 STC1 VSTM2B PAQR9 SH3TC1 OLIG1 PTPN6 COL12A1 SEMA6B UQCRHL RNF208 CPOX GFRA2 CDH20 TCF15 SEMA5B HSPB8 PPP1R3C NEK3 KCNH1 EXO1 CHODL RAI2 P3H2 DTX4 C1QL4 LAD1 ZNF503 H1-2 DOC2B OASL FAM186B PAQR6 PCDHB15 TMEM200C NRK PCOLCE2 NCKAP1L TNFRSF10A ZNF718 GRIN2A KCNQ2 PLEKHG6 HSPA6 GABRA5 NAA50 CA2 PNPLA3 STAT5A NAV2 DYNLRB2 RIPPLY3 ALDH8A1 BCHE AVPR1A WNT10A PLA2R1 VMO1 GPSM3 LHX2 TGFBI UBE2QL1 ZNF880 PCDHGC3 STXBP5L KRT17 PDGFB PMAIP1 ABHD8 LGALS3 WWC3 SCD5 RASD2 SHFL KCNA3 BMERB1 CXCL12 COL4A4 TMEM255A BSPRY KCNAB1 ELSPBP1 GPC3 DPYSL3 DLX3 CRACDL ZFP92 MTERF3 ESF1 UTP20 CALHM5 EGFLAM BOK PTGER2 LRRC39 NTNG2 NCMAP LARS2 EPHB3 ACTA2 IFITM2 ARHGAP23 TGS1 PER1 TRIB2 PHACTR3 CEP135 MAN1C1 GARIN5A NAP1L3 GRIK3 ENTREP2 ZNF878 SLC9A9 SERPINF2 CRLF1 NNAT NPR1 MID1IP1 GSTM2 L1CAM SLC35D2 RBP7 PRDM1 SLC13A4 LILRB3 PPP2R2B NKX2-2 ZNF589 EPPK1 TMSB4X TAFA5 DUSP4 RBM3 KBTBD6 PRR36 CHCHD10 MATK NACAD ZNF610 TAF1A SLC11A1 MAT1A TMEM26 MEIOSIN CDC42EP2 ZIC2 LRRC58 B3GAT1 LRRC7 GADD45G CXCL16 OGDHL IGSF9 TNFRSF13C ZNF677 CKMT1B SS18L2 C1QTNF1 SHH PTPRE SLIT3 EN2 MGMT RAB38 SCART1 OLFML2A IRF7 VWA5A PDGFRA HHAT NBPF8 STMN3 PPP4R2 HEATR1 KCNK6 ZZZ3 SQOR DCP1A WFDC3 RRAS PDGFA SLC25A32 RINL TIMP2 C6orf132 TMEM178B ZNF467 NCK1 STAP2 ZNF233 RHBDL3 CLIP3 GMPR GREM2 PLPP4 GALNT3 RFC3 EFR3B ADRA1B GRAMD2A ADGRG6 H2AC25 MTCL2 ZNF692 SNPH KCNK13 HNMT STRA6 CACNG8 PRTFDC1 ADCYAP1R1 GATM SAMD14 COLEC11 NEFL AKR1C1 PTBP2 TRIM67 SLC45A1 CCDC13 INHBB TLR3 MYC HTRA1 CXCL8 CLK2 NPM1 RFLNA PPAT NGF ABCA1 SHC3 LHFPL4 NOAZFP SNAP25 GALNT13 TNFSF15 HRH2 H2AC6 TAP1 SCIN ITGB8 TGFA HR OTOG NOP14 UPF3B GLYATL2 STMND1 SLC7A5 CD24 CPXM1 TNC ULBP1 DCLK3 IFI44 AFF2 SEMA3G ZNF536 GSTT2B DNAH1 RP1L1 PCDHGA2 RTN4RL1 JAK3 NKTR BIK PCDHAC2 C1QL3 SYT9 NALCN ZNF69 RIMBP3 ARMCX5 ABHD14B ARHGEF35 FBLL1 RPL36A HHIPL2 DMRTA1 GPR162 HK2 FGF13 CDH7 HOXB8 NOTUM SPNS1 PARD6A PTHLH QTRT2 EBLN2 ASIC4 NXPH3 PER2 WNT5B DMRT3 LIPH SDC1 GPR143 TAL1 FLRT2 LSAMP AMOT SLC26A7 DNER AMER1 RAX FCHO1 SMARCC1 DIS3 INKA2 ADAMTS5 SYT11 SNX19 PRPF38B KCNS3 MAP2 CYP26A1 NFATC2 MAP3K10 SLFN13 FN1 FADS1 C2orf72 ETV7 MATN2 DTX3L STUM PILRB TMEM163 TTC4 PLAC1 ZGRF1 PM20D1 SLCO2A1 RSAD2 FAM111B ECEL1 SPDYE1 RND2 ZNHIT6 CD1D CDH11 NHLRC4 PDZRN4 CYP27B1 FOXO6 PWWP3B NAT10 LHX9 ADAMTS18 UPK1A KLHL41 ARHGEF5 SHROOM4 WNT16 TMEM130 GAS6 KCNK2 CCDC169 ZIC3 SH2D2A MFAP2 NLRP1 NBN ZSWIM4 RYR1 TMOD1 HMSD BAG4 CCDC85A GRIA3 TMEM132E DYRK1B CITED1 IRF5 CLDN3 MCHR1 CLN3 PTN DDR1 ABCG1 PSMB9 MAGEH1 IFITM3 EPS8L2 CDKN1A FUOM USPL1 PTGER3 LDLRAD4 TAPBP PPFIA2 CENPVL3 ABHD10 ZBTB7C PSMD5 SLC7A11 IRX4 LRRC75A CHRNB1 SLC10A4 FIBCD1 ULK2 MGST1 MAP1LC3A AKR1C3 FBXL7 EFNB3 DNAJC2 CSDC2 DNAJC22 TRMT10C CYS1 BTC FBXO6 NDST4 SLFN11 EFEMP1 ICAM1 TLX3 HOXB6 TRPC6 KCNIP3 COL14A1 ITGB3 CX3CL1 PEG10 NEURL1B ADAMTS16 NTS SLC35D3 RPRM IL2RB LYPD5 CYBRD1 GAL HAND1 MYSM1 RBM25 ARAP3 FGFR3 SPINT2 RGS3 PDE4B FUBP1 RSPO2 FCGRT FSIP2 FLI1 FOXQ1 SYNM DNAJC13 ALDH1L1 IGFBP3 LAMA2 HESX1 RRS1 FOXL2 MEIG1 RPP14 PNMA6A LRRIQ3 C2CD4A MLKL NMD3 VILL ASB11 SMIM3 IGFBP7 POP1 IFIT2 SMC1B MSC NHLH2 RIOX1 NHLRC1 EPSTI1 CDC7 ADAMTS7 RAB39B THBS2 SLC48A1 RHOD SLC13A3 CEP15 DLGAP3 FZD10 ST8SIA2 SLITRK5 H4C14 PRR16 PTGFR B3GNT7 KIF1A BEX5 SGPP2 MYH15 GNG10 PERM1 MRPL1 KANK4 PYCR1 FLT3 FSTL4 PPM1K ENTPD1 MFSD2B TCEAL7 GALR1 CMPK2 ENC1 ZIC5 ARHGEF10L POLR3B COL21A1 BTNL9 CHDH SCARA3 HSPA2 SULT1C4 KLRG2 IGFBP5 GFM1 MDGA1 SLC24A3 DUSP7 SNCAIP CFAP210 CASP4 PSMB8 NR2E1 SUCLG2 GAD2 HOXA5 SHC2 IGFBP4 PRRX1 SULT4A1 SLC6A11 DRAM1 UBP1 GBGT1 COL5A2 NAF1 HNF4G PLA2G4A C2CD4C NTRK1 ZNF486 PRKG2 PYGL CPS1 PARD6G ELFN1 KHDC1 HPGD IFIT3 CPQ SIX3 ARHGEF17 TLX1 ZNF853 GPATCH4 CRB3 TSPEAR WSCD1 APOBEC3G RASL10A RIOX2 KLHDC9 ZMYND15 FRMPD1 AGTR1 COL2A1 SOCS1 AMH ZNF491 RTN4R TNFAIP2 MTCP1 FAM111A TMPRSS2 FANCM TENM4 NUFIP1 GLDN KCNH3 DACT2 TXLNB BMP3 ZNF135 OGT NOS1 NIBAN1 NEDD9 KIAA1549L SLC7A9 PTP4A3 IFI6 ZNF730 ALDOC NOVA1 LYNX1 PEX6 LBH RORB EVA1C SFRP1 SORCS1 ZKSCAN7 FREM1 NTRK3 BMF MTARC1 KCNJ3 ETV4 SLC16A5 GALNT14 RAB17 ESR2 SERTAD1 IRF4 ROBO2 TNNI3 DIO2 VASN RAG1 LTB4R2 SMOC2 SYT1 RPL22L1 CCKBR SCLY NKAIN2 C1QTNF2 CCDC178 ZNF804A FADS2 GSDMD PPP1R14A KRT8 PARP9 SOX11 ADAMTSL1 CDCA7 ESYT3 DMRTA2 C1R WIF1 TMEM59L DZIP3 KCNA2 S100A11 GFRA1 DRAXIN VGLL2 CDH22 RBM24 PTGR1 RBP4 CALHM6 ARX KIF15 MAP6 ATOH8 ITGAD IRF6 ERAP2 SPATC1L DMRT2 C5orf63 XYLB CPNE4 TCAIM IGSF1 TMEM178A CCL20 CORO2B B3GNT9 L3MBTL4 PDE1B ZNF558 NWD2 OLFM1 C3orf18 CTSZ CNTN2 SPIN3 EPHA8 EMILIN2 UNC5D APCDD1 STING1 UTP23 PIANP TSTD1 NOP16 ARHGEF26 PROM1 SERPINF1 CLIC5 COL3A1 KBTBD8 OAS1 PABPC4L PARP12 GOLGA6L9 MARVELD2 ZRANB2 PNN FEZ1 RASGEF1A PCDHGA4 GPRC5A TRIM58 DLEU7 CAMKV UGT3A2 USH1C LGALS3BP RIMBP3B HLTF SYNGR4 JAG1 NFKBID DLGAP1 SPRY4 FNDC7 SLC5A5 ATG3 TMF1 SLC6A15 DOK6 CXCL2 ROR2 RCAN2 MYBL1 HAUS7 SH3PXD2A IFIH1 GRIN2D NECTIN4 LRFN3 JPH4 NELL1 ASTN1 BICDL2 VLDLR GRAMD2B BIRC3 SLC22A3 KISS1R SLC16A12 PCDHGB2 PTPRB SLC30A2 TRIM73 MRAP2 ZNF442 CXCL6 MAP7D3 PLAU HTR3A LYAR NTN3 FAM162B HLA-DOB PRPF39 MAPK13 LOXL1 ATP6V1A FOXE1 H2AC8 AHCTF1 RASSF2 TGFB1I1 PCSK9 CDX2 RARB BEX1 GIPC3 GPRIN2 CDC25A TREX2 NPHP3 IGFBPL1 SHISA4 SPMIP5 GNL3 UTP14A SNX5 NRXN2 SYNPO ZNF544 FHIT CRYGD FPGT RPGRIP1 SOX3 PRRX2 FGF19 HMX2 TRIL EVX1 HCN2 APLP1 GLYATL1 NMRAL1 SLC1A3 ATXN7 BTN1A1 FILIP1 AASDH HLA-DPB1 TCEAL3 SLC7A3 CRTAC1 TOX3 IGSF21 TLX2 TRABD2A SLC1A4 CABP1 CYP7B1 FAM131B C2CD2 DENND2A PTGER4 APOBEC3F PGBDF CRACR2A SLC2A3 SHISAL2B SULT1A1 TLE6 SALL3 FAIM2 HTR1D ADAMTS2 TBX21 WNT7B DPYSL2 QPRT NR0B1 JPH1 HID1 EDIL3 TLR5 ALKAL1 ZNF578 PTX3 DUSP6 EPHB6 C12orf57 PLD5 ESPNL FAM174B WDR72 GALNTL6 USH1G P2RY1 BACE2 EBF4 LMCD1 COL22A1 PCP4L1 PLPP2 GABRQ HMGN5 CCDC66 MMP15 ITIH4 BRCA2 PDE1A BST2 RRM2 FAM20C TCIRG1 MBP C1QL1 SPAG6 ESRRB NTRK2 PRPH NPY FEZF1 ZNF695 ADGRG2 SLCO3A1 KCNQ1 RGS6 LYPD6B RABGGTB THBD FLG NT5E TRPA1 BDH1 PAMR1 FGD5 CRABP1 GALNT9 NRG2 LTBR PRDM8 ASTN2 FBXO2 PPP1R1A ZNF253 SULF1 SPRED3 PKIB APOBEC3B SPSB4 ANGPT1 NOL4 TNFSF12 DUSP9 CLDN1 PLBD1 BCO1 HCN4 TRAM1L1 ARL6 FANCF GNAO1 OLFML1 DMC1 CNR1 RGL1 GAR1 PRKCG TP53I3 FAM162A FOXA2 LIMD2 PLXNA4 TCEA3 ECHDC3 ZNF329 CDYL2 DSCAM A4GALT ATP10A BCL2L15 CD6

Column: peerj-10-13135-s004.xls-PPI-node1
Caption: PPI network including 548 nodes,179 upregulated and 369 downregulated nodes was generated (Fig. 6; **Fig. S6**)  Topological properties analysis of PPI network and the selected nodes  Click here for additional data file
Genes (401): RRAS IGF2 H2AC6 ADAMTS5 ARL6 LUM CASP4 PDE1A TAF1A NOP58 PARP9 HRH2 WNT7B PSMB8 CXCL12 NOTCH4 DIO2 DUSP6 NR0B1 GFRA2 DLGAP1 CRACR2A PCSK9 PLTP CDC25A GRIN2A SCN1B GRIA3 PER1 NPY EXO1 ADORA1 TIMP2 STXBP5L PPFIA2 CDC42EP5 IRS1 SYT9 UBA5 PTPRB HCN4 ALDH1A1 RPL36A U2SURP FAM131B NTRK1 EPRS1 HTR1D PLAU FN1 LTB4R2 TRIM71 KBTBD6 SDC1 GSDMD ADAMTS20 P2RY1 ENTPD1 MCHR1 SELE COL12A1 CKMT1A ELSPBP1 APOE HEATR1 NTRK2 ADAMTS16 CCKBR CXCL2 ANKRD1 RBM25 INHBB AVPR1A IFITM2 UTP20 DUSP2 ADCY5 CDH2 SPSB4 PLD3 GABRQ CEP97 FBXL7 NCK1 PRSS23 CRABP1 CXCL10 KIAA0319 LHX2 TMF1 SHC3 IRF5 CTSZ FBXO6 CD24 SNAP25 SDSL GAL TPD52L1 SERPINF2 NHLRC1 COL4A4 ARHGEF10L GAD2 PTX3 KCNJ2 RPL22L1 HLA-DOB KBTBD8 CACNG8 FOXL2 COL5A2 HAND2 IGFBP3 ACOT4 PTGER4 FBLN2 HOXA6 VAMP8 FLG THBS2 NUFIP1 IFITM3 TLR3 NOTUM WDR3 GRIN2C REPS2 EFNA2 STAT5A IRF6 LYPD6B GFRA1 NRG3 DUSP9 CYP2E1 IMPDH2 RAB3A KDR OAS1 AKR1C3 ATRIP LOXL1 COL22A1 AMER1 FCHO1 CXCL6 ATXN7 RAB17 DCAF16 MAOA ISG15 SLC11A1 ROBO2 RUNX3 NOS1 TNFSF12 AKR1C1 TNNI3 FZD10 IFIT2 COL2A1 NAT10 PSMB9 EPHB3 RHOD POP1 PLXNA4 GNL3 NCKAP1L NMD3 RFC3 TOP2B CDKN1A FBXO2 HLA-DPB1 DNAJC13 DZIP3 H4C14 CDH7 DCP1A APOC1 GABRA5 LCK VLDLR L1CAM BST2 NTRK3 PTPN6 IFI6 THSD4 IFI44 CNR1 UTS2R RABGGTB KCTD6 GPSM3 ITGA8 FBLL1 GFM1 MGST1 SHH SIRPA DIS3 ADAMTS7 EFEMP1 NTNG2 ADRA1B RGL1 DNAJC2 BAG4 CDH11 IGFBP7 ASB9 KCNA2 FAM20C LTV1 NFATC2 NGF JAK3 KRT19 NPNT SERPINE1 HLA-DRB5 GRIA4 P3H2 SCUBE2 MYSM1 UTP14A UBE2L6 ATP6V1A SYT1 AGTR1 B3GAT1 COL14A1 TNC EFNB3 ADRA2A ITGB8 POLN ASB11 TAPBP CXCL8 GPR37 SPRY4 MFAP2 DNER CACNA1D ICAM1 MX1 GDNF GAS6 TAF1D ADAMTS8 ITGB3 HHAT TGFB1 KIF1A OASL ARHGEF35 LRRTM1 RAB39B RND2 PRPF39 NEURL1B ARHGAP23 NOP14 PTGES DPYSL3 WNT4 HSPA6 BTC DDX21 FANCF NTS STING1 TGFA SYT5 SPARC ABCA1 SOCS1 DLGAP3 ITIH4 IFIT3 CYP2S1 SYT11 MAP1LC3A DOK6 GALR1 DYNC2H1 MYC CLDN3 CCL20 NPBWR1 SH2D2A SHC2 AGRN RAB33A GPC3 SEMA5A ADAMTSL1 UTP15 HSPA2 CITED1 NRG2 TMSB4X ZNHIT6 LPAR5 NRXN2 BEX1 CLDN20 TMBIM1 HOXB6 GNG10 FGFR3 BRCA2 NT5E CLIP3 NAA15 CYS1 KCNH2 TSPOAP1 CYP26A1 KRT8 COL3A1 HRH1 USH1G LARS2 LYPD5 MYD88 IRF4 SEMA5B CXCL1 FBXL16 PDGFA CNTN2 IGFBP4 DSCAM SNAP91 RAB38 LYAR PLPP2 FOXA2 PTHLH SNX5 B3GALT5 ELMO1 DDX55 SPRED3 LAMA2 THBS1 LSAMP GPR143 PARD6G ADAMTS18 WNT6 WNT5B ARHGEF26 KCNAB1 ACTA2 DTX3L MDGA1 DUSP7 POLR3G PTGER3 PDGFD B3GNT7 SNAI2 CD247 INPP5D FADS1 KLHL41 IRF7 UTP23 PDGFB PAPPA ITGAD H2BC21 RRS1 HAUS7 TNFRSF13C CNTN4 TLR5 WNT10A CDC7 NAF1 RSAD2 ADAM8 MEIG1 RPP14 STRA6 PTGFR NEFL QPCT ADCYAP1R1 ANGPT1 EPHB6 CXCL16 LTBR MATK BIRC3

Column: peerj-10-13135-s004.xls-PPI-node2
Genes (412): ITGA8 GFRA3 ZNHIT6 FBXO6 ITGAD KCNH2 RBP4 IGFBP3 SOCS1 JAG1 GFRA1 UTP20 IGFBP4 ALDH1A1 COL12A1 FBXL16 NRG3 RUNX3 GPSM3 H2AC25 SNAP91 CTSZ DCAF5 SYT9 CXCL6 ABCA1 ELMO1 RABGGTB PCOLCE2 VLDLR KCNH1 SYT11 BST2 CDC25A SDC1 PRKCG VAMP8 KCNS3 CNR1 PARP9 MCHR1 FGFR3 DMC1 CDH11 UBE2L6 CDH2 GRIN2A SEMA5A ICAM1 RRS1 SPRED3 KCNQ1 CDH3 H2BC21 PDGFRA SNAP25 MMP2 MAGEH1 FZD10 PSMB8 KRT17 ITGB8 KISS1R SHC2 GRIN2D TSPOAP1 KCNQ2 RBM25 PCSK9 AMER1 GPR37 HOXA6 WNT4 LHX2 SYT1 KBTBD6 RRP9 MATK DNAJC13 AGRN IFIT2 WNT6 POLR1F RRAS TAP1 CCL20 COL2A1 CEP97 MRPL1 MMP15 CKMT1B AVPR1A PLPP4 TIMP2 KCNA3 IMPDH2 NPBWR1 EDIL3 BAG4 EXO1 MDGA1 GNL3 SERPINE1 CXCL1 NAF1 UTP15 CMPK2 PTBP2 POP1 SHC3 IL20RA PRDM1 JAK3 ADAMTS16 CXCL16 TBX21 GPC3 CTSF LTBR CHRNB1 PDGFA LILRB3 ESR2 USH1C THSD4 PNN CXCL8 NTRK3 LRRC7 IFI44 TGFA AKR1C3 LNX1 GRIN2C NTS ADAMTS18 SHH SCN4B CACNG8 SMARCC1 TNFSF12 NCKAP1L RAB33A WNT16 TRIM71 PPP1R3C DLGAP1 RTN4RL1 OAS3 LYPD5 OASL IFITM3 IL2RB RARB LYPD6B CNTN2 GABRA5 PTPRB FAM20C ACE WNT10A ADAMTS5 KDR CBR3 ACE2 ARHGEF5 LHX9 SLC2A3 THBS2 NOTCH4 COL4A4 RAB3A ENTPD2 RHOD ADRA2A NAT10 DZIP3 SGPP2 GAR1 NOP58 DNAJC2 TNC DUSP6 SLC11A1 PTGER4 FN1 CRACR2A KIAA0319 NRG2 FUT1 RYR1 ATRIP ADORA1 ZNF385A ADCY5 DUSP9 CACNA1D HLA-DOB KCNAB1 SMC1B CYP3A5 PLAU RFC3 CNTN4 IFIT3 ALDH1A3 DPYSL2 EFEMP1 LOXL1 HLA-DRB5 GBGT1 RPL36A SNX5 SERPINF2 TMSB4X HRH2 LYAR TCIRG1 BIRC3 COL3A1 COL14A1 STAT5A ADAMTS7 NPY PER2 KCNH3 SIRPA SPARC P3H2 MFAP2 NPM1 DUSP2 UTP23 GDNF CACNG4 COL22A1 TGS1 EPRS1 TNFRSF13C ASB11 KIF15 HEATR1 RPL22L1 DTX3L AKR1C1 TGFB1 UBA5 CX3CL1 AMH ADAMTS20 APOE CASP4 GAS6 EFNB3 LUM TMOD1 IRF5 CLDN20 MTERF3 GNAO1 DTX4 GRIA3 FST PDE1B PTX3 PSMD5 UTS2R GALR1 SULT1A1 NTN4 KRT19 GMPR DDX55 NKX2-2 THBS1 SFRP2 L1CAM GAL LCK NR2E1 ALOX12B H2AC8 LGALS3BP COL5A2 NRXN2 CYP26A1 ARAP3 UTP14A CXCL12 SFRP5 SEMA3G KCTD6 GATM SPSB4 EPHB3 KLHL41 PTGER2 OAS1 ADAMTS2 ELSPBP1 ESF1 CD247 IFI6 P2RY1 HRH1 DIS3 LTV1 KCNJ3 ASB9 NTNG2 NOP14 IRS1 GNG10 GABRB3 CEP135 HNMT HS3ST1 DDX21 CXCL10 POLR3B PTGER3 ALDOC DYNLRB2 KBTBD8 ISG15 GPR143 WIF1 NGF SPAG6 TGFBI PKP3 PDGFB HOXA5 IRF4 NTRK2 NCK1 ABCE1 GRIA4 SERBP1 WNT7B EPHA8 AGTR1 ADRA1B COL21A1 NT5E PSMB9 ARHGEF17 IGFBP5 TLR3 FANCF NDST4 CLDN1 PRSS23 UPF3B PTGFR MYD88 REPS2 BCO1 RAB17 IGFBP7 ADAMTS8 GRIK3 CDC42EP2 NAA50 TNNI3 ADAMTSL1 CCKBR ERBB3 RSAD2 PAPPA MAPK13 IRF7 FLT3 WDR3 RAB26 ATG3 QPCT HSPA6 NBN LOXL4 PARD6A KCNJ2 LPAR5 EFNA2 CDKN1A HCN2 TMBIM1 NTRK1 IRF6 IFIH1 CCL2 H2AC6 SFRP1 FGF19 FAM131B NPHP3 GOLGA4 PTPN6 DOK6 SLIT3 PARP12 TAF1A FBXO2 HTR1D FANCM MX1 DUSP4 RAB38 DPYSL3 HAND1 PTHLH SCD5

Column: peerj-10-13135-s004.xls-topological_properties-node
Genes (546): ALOX12B KRT17 MAGEH1 U2SURP TAF1A DZIP3 KCNH1 GFRA1 FBXL16 THBS1 FZD10 RARB TPD52L1 BEX1 DNAJC13 LTV1 ZNF385A JAK3 CXCL2 GRIK3 SMARCC1 NFATC2 SNAP91 NPNT PAPPA CDC7 ABCE1 NTRK1 HAND2 SYT9 LCK HAUS7 KDR SNAP25 GMPR KCNQ2 NPM1 AKR1C3 KBTBD8 FST DUSP4 PLAU COL21A1 PKP3 RGL1 MTERF3 DIO2 SYT5 NPHP3 PCOLCE2 PTX3 HHAT NBN MYC CEP135 UTP14A EFEMP1 KIAA0319 LILRB3 NRG3 NGF DDX21 ICAM1 CD24 CXCL1 DUSP6 MMP15 NAA50 H4C14 PLTP FOXA2 KCNA3 ARHGEF10L STAT5A POLR1F NTRK2 RAB38 LOXL4 PSMD5 WNT4 DTX3L IFIT2 LTB4R2 GABRQ SEMA5A LTBR KCNS3 AMER1 THSD4 DPYSL3 FAM20C MEIG1 NTNG2 ADAM8 CXCL6 GFRA2 IGFBP5 KRT8 IRF7 TNNI3 ADAMTS8 NOTUM RPL36A HLA-DRB5 RBM25 SLC11A1 ACE2 CDC25A KCTD6 FCHO1 PTPN6 SHC2 CHRNB1 LOXL1 NRXN2 KCNH3 NPBWR1 AKR1C1 RABGGTB SDSL MAOA AGRN DCP1A NOS1 PTBP2 PDE1B BIRC3 FN1 EPRS1 B3GALT5 ARHGEF35 CXCL8 JAG1 CACNA1D IFITM3 SFRP1 SCN1B CXCL16 SIRPA HCN4 SHC3 APOE CDH2 RAB17 WNT5B FANCM FLG SLC2A3 ADAMTS5 PDGFRA RUNX3 FAM131B CBR3 MATK COL3A1 RND2 P2RY1 ITGA8 GRIA4 GABRB3 ITGB3 RRP9 CYP26A1 ARHGAP23 NHLRC1 SPRED3 NT5E CD247 CNR1 CDH11 HRH1 SYT11 NTN4 HS3ST1 ALDOC CX3CL1 CDKN1A SDC1 CYP2S1 CKMT1B RRS1 CRACR2A SCD5 PRSS23 H2AC6 PPP1R3C GPSM3 GSDMD HLA-DPB1 LYPD6B TGS1 LYPD5 FBLL1 ALDH1A1 IFIH1 SPARC OAS3 DCAF16 UTP23 COL4A4 PTHLH ATXN7 CDH3 TMF1 WNT6 KCNH2 PLPP4 TOP2B ADCYAP1R1 ACE CCL2 EXO1 DOK6 SCN4B HLA-DOB SERPINF2 TGFBI KIF1A LHX9 FGFR3 COL5A2 FOXL2 PLD3 SOCS1 DSCAM FBXO2 IFITM2 ISG15 DMC1 SCUBE2 SPSB4 LRRC7 ARHGEF17 TNFRSF13C NDST4 TAF1D NTS ZNHIT6 CYP2E1 RRAS PCSK9 KCNJ2 SEMA3G NCKAP1L HSPA2 TSPOAP1 CTSZ SYT1 IGF2 CRABP1 RPL22L1 RSAD2 RPP14 POLR3G SPAG6 H2BC21 DPYSL2 DUSP7 PTGFR PNN UTP20 ADAMTSL1 TAP1 PSMB9 KCNA2 PRPF39 TMBIM1 ABCA1 NR0B1 ATG3 IL20RA LYAR ARAP3 PDGFD GRIN2C CNTN2 PARD6A TNFSF12 ARHGEF5 PDGFB HRH2 PARP12 ARL6 PPFIA2 NEURL1B ROBO2 SNX5 COL12A1 LHX2 KISS1R RHOD UBE2L6 SMC1B UPF3B GRIA3 UTS2R CITED1 SFRP5 ITIH4 SERPINE1 FGF19 SERBP1 DTX4 RAB3A CDC42EP2 B3GNT7 IFI44 GALR1 POLR3B PTPRB MDGA1 GATM ESR2 MCHR1 GNG10 FANCF ENTPD1 FBLN2 NRG2 COL22A1 SH2D2A ADCY5 BST2 KCNAB1 GRIN2D NOP14 MMP2 GPC3 PARD6G OASL KLHL41 APOC1 TGFB1 AMH ANGPT1 IGFBP3 LNX1 ELMO1 ELSPBP1 TRIM71 SEMA5B DLGAP3 DLGAP1 DIS3 HNMT PER2 STXBP5L MAPK13 CLDN3 SNAI2 QPCT RYR1 PTGER4 NMD3 CDC42EP5 TMSB4X ASB11 EDIL3 GFRA3 P3H2 PLXNA4 HCN2 GBGT1 ADAMTS18 GPR37 GRIN2A H2AC8 DYNLRB2 ADORA1 ADAMTS16 EPHB6 KBTBD6 IRS1 ANKRD1 NEFL SHH RAB26 ERBB3 CCL20 ASB9 POLN BRCA2 CACNG4 BTC PRDM1 GAL CACNG8 HEATR1 CLDN20 SLIT3 PTGES UBA5 MAP1LC3A CNTN4 FBXO6 COL2A1 PDGFA TCIRG1 L1CAM KCNJ3 HOXA6 AGTR1 GNAO1 ESF1 STING1 ITGAD DUSP2 NAT10 MYD88 NOTCH4 B3GAT1 NCK1 IRF6 IGFBP4 IFIT3 CYS1 SGPP2 WNT7B CCKBR DDX55 RBP4 STRA6 VAMP8 COL14A1 USH1G MFAP2 CYP3A5 SULT1A1 GAD2 ALDH1A3 HTR1D SELE THBS2 PTGER2 CXCL12 SPRY4 LPAR5 MRPL1 RTN4RL1 VLDLR ARHGEF26 LRRTM1 ITGB8 LAMA2 NUFIP1 NPY CLIP3 CKMT1A GABRA5 H2AC25 DYNC2H1 PARP9 MX1 LSAMP FUT1 ATRIP TIMP2 GAS6 PRKCG TNC BAG4 LARS2 HAND1 ADAMTS2 PLPP2 RAB39B EPHA8 MGST1 FADS1 ACTA2 NOP58 WDR3 CMPK2 HOXA5 GDNF RFC3 IGFBP7 KCNQ1 MYSM1 POP1 TLR3 EPHB3 TGFA REPS2 ADRA1B KRT19 RAB33A HSPA6 CDH7 SFRP2 NTRK3 PER1 OAS1 KIF15 ADAMTS7 NAF1 INHBB IRF5 NAA15 ACOT4 AVPR1A GFM1 LGALS3BP CTSF FBXL7 CASP4 NR2E1 NKX2-2 BCO1 IMPDH2 ADAMTS20 DNAJC2 USH1C PTGER3 IFI6 ADRA2A GAR1 GNL3 FLT3 TLR5 HOXB6 WIF1 UTP15 DCAF5 TBX21 TAPBP GOLGA4 INPP5D WNT10A DNER TMOD1 GPR143 CLDN1 IRF4 PSMB8 WNT16 DUSP9 PDE1A EFNB3 CEP97 IL2RB EFNA2 CXCL10 ENTPD2 LUM ATP6V1A
